Paper: PMC9481932
Source: Rummagene, which extracts columns of genes from supplementary tables. Genes are given as human symbols even where the study used another organism, and not in the table's order.

Column: LSA-2022-01404_TableS7.xlsx-Suppl_Table_7_AAscreen_GSEA_res-GeneName
Genes (278): SLC1A4, SLC19A1, SLC18A1, SLC29A1, SLC25A47, SLC40A1, SLC6A2, SLC6A14, SLC25A40, SLC30A4, SLC35F6, SLC4A11, SLC12A3, SLCO4A1, SLC43A1, SLCO6A1, SLC24A5, SLC7A2, SLC38A9, SLC43A3, SLC9A2, SLC2A4, SLC7A8, SLC35D1, SLC22A25, SLCO2B1, SLC43A2, SLC38A10, SLC8A1, SLC4A10, SLCO1A2, SLC48A1, UCP3, SLC25A14, SLC25A29, SLC25A39, SLC12A7, SLC9A4, SLC25A15, SLC26A2, SLC6A16, SLC12A2, SLC20A1, SLC12A6, SLC4A2, SLC25A36, SLC9A6, SLC6A3, SLC4A9, SLC24A4, SLC13A5, SLC35A1, SLC16A11, SLC37A1, SLC7A4, SLC10A2, SLC17A1, SLC25A22, SLC7A3, SLC34A1, SLC5A12, SLC39A12, SLC9B1, SLC22A1, SLC26A8, SLC5A9, SLC13A3, SLC29A3, SLC4A3, SLC51B, SLC16A2, SLC39A14, SLC22A6, SLC41A2, SLC27A5, SLC30A9, SLC25A28, SLC2A9, SLC22A16, SLC23A1, SLC15A3, SLC5A7, SLC35G1, SLC7A6, SLC25A48, SLC2A12, SLC6A5, SLC30A1, SLC41A3, SLC52A2, SLC17A6, MTCH1, SLC9A9, SLC39A1, SLC16A3, SLC2A11, SLC7A14, SLC26A1, SLC25A42, SLC12A5, SLC6A15, SLC25A23, SLC7A9, SLC46A1, FLVCR2, SLC5A10, SLC17A8, SLC12A4, SLC37A4, SLC28A1, SLC7A11, SLC47A2, UCP1, SLC10A3, SLC35B2, SLCO5A1, SLC25A19, SLC17A3, SLC30A2, SLC3A2, SLC44A4, SLC25A5, SLC35B3, SLC12A9, SLC28A3, SLC52A1, SLC39A10, SLC39A11, SLC27A1, SLC35E1, SLC44A3, SLC6A12, SLC2A5, SLC47A1, SLC7A5, SLC16A13, SLC22A17, SLCO2A1, SLC44A2, SLC23A2, SLC13A4, SLC35D2, SLC32A1, SLC5A1, SLC35B4, SLC30A5, SLC45A3, SLC16A5, SLC10A6, SLC22A23, SLC4A8, SLC34A2, SLC27A3, SLC25A45, SLC35C1, SLC2A13, SLC26A7, SLC10A1, SLC34A3, SLC28A2, SLC35F5, SLC9A1, SLC9A5, SLC16A14, SLC25A41, SLC16A10, SLC38A8, SLC6A13, SLC25A21, SLC25A33, SLC37A2, SLCO3A1, SLC19A3, SLC2A8, SLC24A1, SLC25A26, SLC9A3, SLC38A4, SLC25A44, SLC3A1, SLC25A30, SLC8A2, SLC26A6, SLC25A16, SLC22A9, SLC35H1, SLC11A1, SLC12A8, SLC15A2, SLC4A7, SLC10A7, SLC22A11, SLC14A2, SLC35G2, SLC7A10, SLC27A2, SLC35D3, SLC22A12, SLCO4C1, SLC22A13, SLC22A10, SLC44A1, SLC9A7, SLC45A4, SLC15A1, SLC25A31, SLC35F1, SLC25A25, SLC1A5, SLC26A3, SLC30A8, SLCO1B1, SLC22A14, SLCO1C1, SLC35A2, SLC5A2, SLC18A2, SLC6A17, SLC25A35, SLC7A7, SLC1A2, SLC12A1, SLC38A3, SLC39A5, SLC29A2, SLC38A11, SLC25A18, SLC16A1, SLC13A2, SLC17A2, SLC1A7, SLC2A3, SLC25A51, SLC23A3, SLC38A2, SLC4A4, SLC25A12, SLC22A8, SLC25A53, SLC6A6, SLC4A5, SLC6A9, SLC50A1, SLC35G4, FLVCR1, SLC39A13, SLC31A2, SLC5A11, SLC10A4, SLC36A4, SLC46A2, SLC22A7, SLC14A1, SLC36A1, SLC25A17, SLC35F2, SLC1A6, SLC11A2, SLC16A12, SLC2A7, SLC51A, SLC16A7, SLC38A1, SLC2A1, SLC38A6, SLC39A8, SLC20A2, SLC26A9, SLC39A4, SLC67A1, SLC39A2, SLC38A5, SLC1A3, SLC6A20, SLC8A3, SLC2A14, SLC46A3, SLC6A1

Column: LSA-2022-01404_TableS6.xlsx-Suppl_Table_6_AAscreen_GSEA_res-GeneName
Genes (231): SLC29A1, SLC2A9, SLC8A1, SLCO3A1, SLC24A5, SLC9A4, SLC45A4, SLC38A8, SLC37A1, SLC17A3, SLC46A3, SLC37A2, SLC12A9, SLCO4A1, SLC35D1, SLC25A23, SLC30A4, SLC2A13, SLC39A13, SLC26A3, SLC8A3, SLC35A2, SLC4A9, FLVCR1, SLC11A2, SLCO1C1, UCP1, SLC9A3, SLC35G2, SLC25A40, SLC16A12, SLC35B2, SLC24A4, SLC22A12, SLC46A2, SLC39A14, SLC6A15, SLC35E1, SLC23A3, SLC1A3, SLC25A39, SLC9A1, SLC25A35, SLC7A11, SLC12A6, UCP3, SLC25A26, SLC34A1, SLC7A5, SLC29A3, SLC25A44, SLC25A17, SLC35B3, SLC36A4, SLC12A2, SLC22A16, SLC4A2, SLC5A11, SLC6A6, SLC15A2, SLC4A5, SLC2A11, SLC52A1, SLC43A2, SLC1A2, SLC6A1, SLC67A1, SLC35G4, SLC2A12, SLC6A12, SLC22A13, SLC45A3, SLC44A4, SLC1A5, SLC22A7, SLC40A1, SLC35A1, SLC30A9, SLC17A2, SLC22A10, SLC30A5, SLC5A1, SLC3A2, SLC5A10, SLC31A2, SLC25A22, SLC10A7, SLC41A3, SLC16A1, SLC26A9, SLC4A8, SLC13A4, SLC38A9, SLC6A2, SLC12A5, SLC2A14, SLC6A17, SLC6A16, SLC29A2, SLC38A3, SLC12A1, SLC28A1, SLC7A9, SLC5A7, SLC6A20, SLC30A1, SLC35G1, SLCO5A1, SLC7A8, SLC26A8, SLC2A7, SLC27A2, SLC35F6, SLC16A2, SLC9A6, SLC43A3, SLC34A3, SLC26A6, SLCO2B1, SLC27A3, SLC35F2, SLC17A6, SLC41A2, SLC6A14, SLC38A4, SLC4A4, SLC34A2, SLC39A2, SLC39A11, SLC10A1, SLC16A11, SLC38A11, SLC10A4, SLC14A2, SLC23A2, SLCO1A2, SLC51A, SLC30A2, SLC10A2, SLC44A2, SLC26A7, SLC16A14, SLC25A5, SLC13A3, SLC7A2, SLCO2A1, SLC25A48, SLC22A14, SLC25A29, SLC35C1, SLC39A1, SLC7A6, SLC16A3, SLC4A11, SLC50A1, SLC16A7, SLC5A9, SLC39A4, SLC22A9, SLC16A5, SLC5A2, SLC39A5, SLC25A41, SLC39A10, SLC35B4, SLC22A11, SLC20A2, SLC12A4, SLC19A1, SLC25A36, SLC35F5, SLC38A2, SLC27A1, SLC3A1, SLC25A15, SLC22A1, SLC38A5, SLC20A1, SLC19A3, SLC9A7, SLC39A12, SLC6A5, SLC12A7, SLC9B1, SLC38A1, SLC22A23, SLC1A7, SLC18A2, SLC22A25, SLC43A1, SLC22A17, SLC32A1, SLC25A21, SLC18A1, SLC4A10, SLC26A1, SLC7A7, SLC52A2, SLC27A5, SLC6A13, SLCO1B1, SLC12A8, SLC2A1, SLC1A4, SLC36A1, SLC6A3, SLC39A8, SLC25A45, SLC25A28, SLC25A51, SLC14A1, SLC44A3, SLC4A7, SLC7A4, SLC25A33, SLC25A42, SLC7A3, SLC23A1, SLC25A25, SLC35F1, SLC25A47, SLC17A1, SLC15A3, SLC28A3, SLC28A2, SLC1A6, SLC30A8, FLVCR2, SLC25A18, SLC10A3, SLC38A6
